Paper: PMC7563294
Source: Rummagene, which extracts columns of genes from supplementary tables. Genes are given as human symbols even where the study used another organism, and not in the table's order.

Column: microorganisms-08-01440.nxml--Rodent_Species
Genes (8): C2 C3 C4A C5 C6 C7 PSMD1 RPS5
